Source: Rummagene, which extracts columns of genes from supplementary tables. Genes are given as human symbols even where the study used another organism, and not in the table's order.

Genes (6): GAPDH, IL10, IL13, IL4, IL6, IRF1
Column: JCMM-24-14325-s001.docx-0-Gene
Caption: 96 System (Roche Life Science, Basel, Switzerland). The primers are shown in the Table **S1**  Supplementary Material  Click here for additional data file

Paper: PMC7753984
